Paper: PMC9239823
Gene lists read by software from the paper's tables and supplementary files (Rummagene). Names were converted to human gene symbols, whatever the organism studied; row order is not kept.

Column: BMRI2022-1893351.nxml--Gene_symbol
Caption: were all upregulated (Figure 4(b)). The gene symbols and corresponding degree were shown in **Table 4**  Top 20 hub genes and corresponding degreeCDK1CCNB1CCNA2AURKACDC20AURKBTPX2BUB1CDC45MAD2L1KIF2CNCAPGDLGAP5FOXM1CENPFCENPEBUB1BTTKASPMKIF20A
Genes (20): ASPM, AURKA, AURKB, BUB1, BUB1B, CCNA2, CCNB1, CDC20, CDC45, CDK1, CENPE, CENPF, DLGAP5, FOXM1, KIF20A, KIF2C, MAD2L1, NCAPG, TPX2, TTK
